Paper: PMC12501598
Source: Rummagene, which extracts columns of genes from supplementary tables. Genes are given as human symbols even where the study used another organism, and not in the table's order.

Column: Vetworld-18-2320.nxml-Table_3-Genotype
Genes (7): C6orf47, WHR1, GPANK1, PRB3, BAG6, CLIC1, MSH5
